Paper: PMC13562735
Source: Rummagene, which extracts columns of genes from supplementary tables. Genes are given as human symbols even where the study used another organism, and not in the table's order.

Column: 41525_2026_571_MOESM1_ESM.pdf-0-RUNX2
Genes (24): RYR1 SAG SCN1A SCN2A SHANK3 SLC20A2 SLC34A1 SMARCA4 SPAST SPTBN1 STX1A STX5 TAF4 TBX20 TBX22 TBX6 TCF3 TFAP2A TNRC6B TRIO TRIP12 TRNT1 TSC1 TTN
